Paper: PMC12375314
Source: Rummagene, which extracts columns of genes from supplementary tables. Genes are given as human symbols even where the study used another organism, and not in the table's order.

Column: jir-18-11415.nxml-Table_4-Gene
Genes (6): DUOX2, NPY, GPX8, ETFDH, PDK2, ITGA5
